Paper: PMC11281381
Gene lists read by software from the paper's tables and supplementary files (Rummagene). Names were converted to human gene symbols, whatever the organism studied; row order is not kept.

Column: vetsci-11-00283.nxml-Table_1-Genes_Name; vetsci-11-00283.nxml-Table_3-Gene_Name
Genes (12): AR, ARRB2, CYP11A1, CYP17A1, EGFR, ETS1, HSD17B1, IGF1R, INHBA, MIF, SCARB1, SMAD4
